Paper: PMC13618229
Gene lists read by software from the paper's tables and supplementary files (Rummagene). Names were converted to human gene symbols, whatever the organism studied; row order is not kept.

Column: ijbsv22p7887s1.pdf-0-Gene_name
Genes (6): EZR, EMP1, KRT6A, HAS2, LBH, GAPDH
